Paper: PMC4814891
Source: Rummagene, which extracts columns of genes from supplementary tables. Genes are given as human symbols even where the study used another organism, and not in the table's order.

Column: PHY2-4-e12741.nxml--Gene
Caption: from mRNA using the Applied Biosystems High‐Capacity Reverse Transcription Kit (Foster City, CA) (Cat# 43688**1**)  Primers for real‐time PCR analysesAKTAPAF1BADBAXBCL2CASP3CASP8CASP9CD14CXCL10CXCL16IKBKBIL1BMAP3K14MYD88NF‐κB1NF‐κBIAOAS1PKATLR2TLR4TNF
Genes (19): AKT1, APAF1, BAD, BAX, BCL2, CASP3, CASP8, CASP9, CD14, CXCL10, CXCL16, IKBKB, IL1B, MAP3K14, MYD88, OAS1, TLR2, TLR4, TNF
